Gene lists read by software from the paper's tables and supplementary files (Rummagene). Names were converted to human gene symbols, whatever the organism studied; row order is not kept.

Genes (25): DDX39B SRSF3 EIF4A3 PTBP1 RAE1 SRSF7 PABPC4 HNRNPK ILF2 DHX9 ZC3H18 NUP98 NOP58 ZC3H14 U2AF2 ALYREF U2AF1 PRPF19 DHX15 HNRNPU NOP56 ILF3 NCBP1 SF3B1 DDX39A
Column: 41420_2026_3246_MOESM15_ESM.xlsx-Sheet1-Supplementary_Table_1_RNPs_identified_through_mass_spectrometry

Genes (483): NABP2 EIF3D TSC2 SACM1L DHX36 NOSIP UQCRQ ITGAV TXNRD2 MLX EZH1 MIEN1 CNBP VPS13D DENND5A DCBLD2 ZP3 SIDT2 NDUFV1 RFESD HLA-A SIRT7 COL1A1 CYBC1 PPP2R5C GPAA1 PDK2 TAPBP PLEKHG4 ISCU EIF4A1 CASP6 PRKRA TECR TSLIG3C ARMC9 DKC1 ANXA3 FASTK ATAD2B BRF1 SMARCE1 VARS1 RPAP1 GREB1 HAGH RPL24 NPM1 LOC124902694 MAP4K2 SPRYD3 HDAC5 GPS2 PTPRU ZFPL1 RFNG IL11RA NT5C3B TTC1 C3 CIAO3 COL4A2 PFDN5 TMEM191B MICALL2 HAPLN3 RABEP2 RABGGTA TSLIG3A TLK2 PALM2AKAP2 NDUFA11 PLXNB1 ZNF789 SGSM3 NR1H3 SFXN4 TAF8 ATXN7L3 RGS14 RAB3IL1 IPO4 LPCAT2 AP2S1 RPL13A GIT1 PPP1R13B ABCA2 ITFG1 MICU1 SNORC STAT1 BDH1 ADA HPS1 PPM1K RNPEPL1 IL32 SKIC2 MRPL52 ANKZF1 RNASET2 CRIP2 AGK NEO1 QARS1 CHMP2A MED12 NT5C ADAM15 TRAPPC4 VPS53 PABPC4 NUBP1 HIP1R WDR13 STX4 RNF31 DDX5 HDDC3 PARP10 LMNB2 SH3GLB2 XPNPEP1 MAPT CALM1 CTSF CYTH1 IL4R HTT HSD17B1 MRPS24 INTS3 TUBG1 GCDH TMEM266 MOCS2 ARL6IP6 NOMO3 ATIC RAD50 TMEM94 P4HB CAPN1 IFIH1 NDRG1 SDR39U1 BTN3A2 ACTN1 LDHA CYB5R3 COXFA4L2 SH3BP1 GRHL1 TLE4 SYBU RNF213 MAP3K4 SLC35B1 EEF1G CGRRF1 MIB2 TLN2 PKD1 FGFR1 WNT10B ANKRA2 PSMD4 RPL7L1 MKS1 NRP2 B4GALNT1 TPP1 MRPL38 SMAD4 C1R CDT1 GRIPAP1 PLPBP DALRD3 HMGCR OGFOD2 BSCL2 AK2 MOV10 SNX8 FANCA TAB1 TMEM253 AFAP1L1 ARL13B DHRS1 PIGT ANKRD13B BCR EPS8L1 FAM227B KRT8 RPL27 STUB1 MRPS5 EXT2 LTBP3 SEC61A1 PCCB MARK1 PGAP2 ELP1 PIAS2 MAN2B1 SLC33A2 MOSPD3 FTSJ3 MDP1 ACTN4 NT5DC2 STRN4 ITPKA SLC5A6 ZNF84 ERLEC1 PTGES2 BBS2 CUTA ASAH1 SLC25A37 PPARGC1B IGF2BP3 CPNE1 PLA2G4C CSKMT MPV17 TANK CLIP2 RANBP17 NECAP1 ABHD1 TGFBR2 SLC25A10 PIGS PLCG2 STAMBP PRR14 GMPPA CC2D2A RGS12 AMDHD2 UROD BDH2 ATP2C2 E4F1 DNAH17 TMED10 AEN POGLUT3 TAF10 CD9 MBP COQ6 BTF3 NKD2 INTS9 ZNF664 PRCP SPTBN2 YBX3 CUX1 CORO7 KCNAB2 PRPH C4B EEPD1 SLC3A2 POLD2 KLHL18 EGF FDPS TTC7A PHB2 KDELR2 TBK1 ABCB1 RBCK1 SLC25A23 HSD11B1L GOLGB1 ARHGEF25 RPL28 DARS1 DCAF7 RFX2 DPAGT1 EML4 NLRC5 SKIC8 ITPR1 ACTG1 TSPAN4 SELENBP1 CCDC157 METTL17 PSMA4 FOXRED1 ACBD4 FDX2 NCK1 TUBB3 GALT ALG5 COL15A1 RPS11 UBE2T GNAS KCNN4 CTSL MECOM TRIOBP PPT1 NEURL4 BRSK1 RBM39 TBC1D20 BRCA1 TMEM208 RPL10 ATP6V1D CCM2 GALNS TWF2 POR BCAP31 UBE2D3 ZFTRAF1 PRKD2 PLEKHG5 SUSD1 HLA-DMA ZFAND2B WFS1 APEX1 CPNE3 CAPG PACS2 NOP16 MPDU1 GARS1 NOTCH1 SPIRE2 TNRC6A MYCBP2 HLA-B EXOC5 PPP4C RAB26 CTNNA1 RNF10 MTHFD1 AATF RMC1 WDTC1 FSCN1 RBM23 ECSIT MSL3 FKBP1B ALKBH6 PNPLA2 AKAP8L ALS2CL WWP2 MLH1 TCIRG1 PPFIBP1 NSF CKB FBXL2 MRPL49 DPH2 HSPA12A ARHGAP1 KIF22 PPFIBP2 DPYSL2 CCAR2 RPS2 SH3KBP1 DNM2 SLC2A11 GAPDH RPLP0 DBN1 TARBP2 SMARCD2 PLOD3 CRLF1 ATPAF2 TOM1L2 KRT15 NDUFS2 SEMA6B ETFDH MMP28 FAM111A WDR37 ARHGAP27 FKBP3 ACSS2 BAIAP2 TAFAZZIN BSDC1 CLOCK TPM4 POLR3C ERGIC3 ACAP2 EIF3I COL16A1 MAN1B1 GSDMD STAT2 XPO6 DESI1 STK16 LYSMD4 PHLDB1 SPG7 MLST8 EMP3 SH3TC1 DHRS7B SHKBP1 FLT3LG IMP4 NAA10 TYK2 MTHFD2 RGL2 ERCC8 DMPK TOLLIP DPH6 WDR70 USP15 C2CD3 IFI35 CWC27 SUN1 TRMT2A NME3 CCT6A MMP17 PLEKHJ1 KANK1 DDX41 FYN YIPF3 MTOR PECR MDH1 RPL17 C4A AMPD2 FADS3 CTSA MARCHF8 MAP2K1 MGST3 RAB34 DENND6A LARGE2 CACYBP WDR54 INTS4 TKFC PSMD8 SLC1A3 SF3A1 RNF157 LIN7B ECI2 CYP17A1 DLX1 GRK2
Column: 41420_2026_3246_MOESM16_ESM.xlsx-eIF4A3_lncRNA_transcript-gene_id

Genes (485): MKS1 TTC7A CAPG CYP17A1 MAP4K2 SACM1L PRCP KCNN4 WWP2 EEPD1 METTL17 ALKBH6 RAB34 AMDHD2 KIF22 DPH6 SPG7 RBM23 POR INTS4 ASAH1 PLPBP GPAA1 RABEP2 ADAM15 RAB26 BRCA1 RNF31 WFS1 CCAR2 CUX1 PLEKHG4 MED12 BCR HIP1R FBXL2 PRKD2 RPL10 PIAS2 MSL3 PNPLA2 PFDN5 ANXA3 RANBP17 RFX2 ELP1 RAD50 ACSS2 LYSMD4 DALRD3 ZFAND2B GOLGB1 SEMA6B CORO7 LPCAT2 BSCL2 TPM4 MRPL52 NEURL4 AKAP8L SLC1A3 TRAPPC4 FASTK MIEN1 SLC33A2 CLIP2 ATP6V1D AMPD2 VPS53 PPARGC1B DCBLD2 SHKBP1 CYTH1 RPL17 PLEKHG5 MDH1 SIDT2 NEO1 CC2D2A PRPH IL4R TAB1 PARP10 CCM2 DENND6A ARMC9 COL15A1 RPL13A FGFR1 TAF8 RABGGTA SLC3A2 ECSIT GMPPA IPO4 ADA STRN4 BCAP31 MICU1 RPL27 NOTCH1 EIF3I ARHGAP27 POLR3C LOC124902694 ETFDH UBE2D3 MLX ZP3 MOV10 RNF213 IGF2BP3 RGL2 NSF SPIRE2 RNPEPL1 MAN1B1 COL4A2 BRSK1 NT5C3B CNBP SF3A1 TLE4 PSMD8 E4F1 CLOCK YIPF3 IFIH1 RPAP1 TGFBR2 IL32 NDUFA11 LARGE2 TWF2 PRR14 ABCA2 MPV17 UBE2T STAMBP PPFIBP1 WDR13 ZNF664 CCDC157 RPL7L1 DNAH17 EZH1 WDR54 EXOC5 IFI35 POLD2 ZFTRAF1 TNRC6A PLOD3 PTGES2 GCDH BTF3 DPYSL2 TKFC PSMA4 PLXNB1 PALM2AKAP2 CAPN1 SMARCE1 AP2S1 EPS8L1 BTN3A2 SPTBN2 BAIAP2 COQ6 HAGH FKBP3 AK2 KRT8 ITGAV ISCU KCNAB2 HDDC3 SH3BP1 SIRT7 DHRS1 CTSA ANKZF1 MBP DARS1 SLC25A23 ITPKA GPS2 ECI2 RAB3IL1 C4B NABP2 PPFIBP2 EXT2 ALG5 VPS13D USP15 NECAP1 SDR39U1 TUBB3 MOSPD3 ARHGEF25 GALNS CGRRF1 APEX1 LTBP3 GREB1 ARHGAP1 TAPBP SMARCD2 TLN2 TCIRG1 NR1H3 SELENBP1 COXFA4L2 HLA-B DHRS7B MDP1 P4HB MRPS5 PLEKHJ1 SUSD1 SGSM3 PHB2 HSPA12A DCAF7 FYN C4A AEN SLC35B1 SNX8 GNAS MRPL49 MIB2 MOCS2 MTHFD1 CACYBP TECR FTSJ3 WDR37 ATIC C1R DKC1 TMEM191B ZNF789 NDRG1 MAPT CRIP2 ERGIC3 ATPAF2 MAN2B1 PACS2 BBS2 B4GALNT1 CPNE3 CYBC1 PRKRA ANKRA2 TMEM94 TXNRD2 MYCBP2 SUN1 CCT6A MICALL2 NPM1 UROD PTPRU NOP16 DDX5 NT5C PABPC4 KLHL18 GRIPAP1 ARL13B PLA2G4C PCCB NT5DC2 SH3KBP1 TOLLIP DDX41 KRT15 STX4 TOM1L2 MRPS24 BDH1 TMEM266 RNF10 PIGT CASP6 BDH2 ACTG1 WDR70 GIT1 MLH1 RPS11 EIF4A1 FDX2 NLRC5 CKB SH3GLB2 HDAC5 TSC2 RPLP0 HSD17B1 NUBP1 CWC27 DHX36 MGST3 ACBD4 TUBG1 AFAP1L1 ACTN1 SLC5A6 GAPDH PECR SFXN4 NCK1 SKIC8 MLST8 RPS2 NME3 XPNPEP1 CPNE1 CTSL LDHA CTSF YBX3 FKBP1B DPAGT1 PHLDB1 WDTC1 PLCG2 ALS2CL MARK1 STAT1 ERLEC1 TMEM208 EGF DESI1 HMGCR HAPLN3 TMED10 GRHL1 ABHD1 AGK TRMT2A FOXRED1 SYBU PAXX MPDU1 STAT2 SLC2A11 PKD1 CHMP2A ZFPL1 RFESD TBC1D20 PPP2R5C HTT ATP2C2 MARCHF8 STUB1 MMP28 POGLUT3 KDELR2 DBN1 PSMD4 OGFOD2 EIF3D PPP4C AATF TBK1 ITPR1 NDUFS2 SLC25A37 PPT1 TLK2 EML4 FDPS ACTN4 MTHFD2 XPO6 C3 PDK2 BSDC1 MRPL38 GARS1 HPS1 ARL6IP6 DMPK ITFG1 COL16A1 NAA10 WNT10B IL11RA BRF1 IMP4 INTS9 HLA-A LIN7B DLX1 NDUFV1 HSD11B1L NOSIP FAM227B FLT3LG SH3TC1 RFNG GRK2 CD9 SMAD4 TAF10 CSKMT MAP3K4 CRLF1 GALT ABCB1 CUTA RMC1 INTS3 LMNB2 TSPAN4 TBCEL-TECTA TYK2 SEC61A1 C2CD3 NKD2 TANK SPRYD3 RPL24 NRP2 SLC25A10 MAP2K1 FANCA KANK1 NOMO3 TRIOBP PPM1K PIGS DENND5A GSDMD PGAP2 TTC1 CALM1 RGS12 CIAO3 ZNF84 TARBP2 ANKRD13B COL1A1 CYB5R3 DNM2 EEF1G CDT1 MECOM PPP1R13B ATXN7L3 RNASET2 MMP17 TPP1 ERCC8 FSCN1 FADS3 RGS14 STK16 FAM111A RBCK1 TSLIG3A EMP3 RPL28 RBM39 ACAP2 HLA-DMA UQCRQ TMEM253 TSLIG3C SNORC QARS1 VARS1 ATAD2B DPH2 CTNNA1 RNF157 MTOR SKIC2 TAFAZZIN
Column: 41420_2026_3246_MOESM16_ESM.xlsx-eIF4A3_lncRNA_transcript-gene_name

Genes (37): GALNTL6 ZBED1 HSPB7 UPK3BL2 HSPE1-MOB4 LXN DOCK2 ZFP41 PEX11B ITPK1 KCNJ15 EEF1G C1orf53 GLO1 EID1 ICAM3 NTRK1 RAB14 PHYHIP ATP5F1E SNX32 NRG1 CSAG2 ZNF585A LEMD1 FGD3 RAET1E CFL1 FAXDC2 RSPH1 ACOT2 CRB1 FASTKD5 MYZAP RAB1A CD68 KRT10
Column: 41420_2026_3246_MOESM16_ESM.xlsx-eIF4A3_mRNA_gene-gene_id; 41420_2026_3246_MOESM16_ESM.xlsx-eIF4A3_mRNA_gene-gene_name

Genes (584): YWHAZ RAB34 ATP7A KLHL3 STAT5A POMGNT1 UPK3B SIRT7 DENND5A LOC124900467 CBS GPS1 TMBIM6 PDHB RPL13 BANP NOC4L WDR90 NKIRAS2 DGKZ MEIS2 PHB1 DMPK PAX8 CDON NRP2 ZNF841 MRPL49 RASSF5 GANC PEPD GORASP1 LPCAT2 PACS2 HYOU1 PRKAG1 ABCC3 FANCA COQ8B PPP4C ALDH6A1 MIF4GD BCAP29 HMBS TRAPPC11 GAB2 CYREN KAT5 COL7A1 ABCA7 EPS8 LAMA1 ACTG1 RHOT2 KIAA0319L PSMB10 IQGAP1 TJP2 CARD10 IQCH AP1G2 DDX5 MAN2B1 MTHFR SIRT2 ERCC4 NONO RRM2B HMG20B DPAGT1 EIF3G PFDN5 MUTYH JMJD4 MKNK1 SLC25A10 PPM1K PLD2 ATXN7 SERPING1 GATB RPL17 SRC NTRK1 RAB40B NAGK TBC1D20 NDUFA9 VPS37C TMEM259 P3H4 TPD52 PLPPR2 GYS1 CCDC183 CIT ROBO3 HEXA LZTR1 GPS2 ZNF619 MAN1B1 RFWD3 ACER3 NDUFB9 SMAD4 EMP3 MACROH2A1 ARL6IP6 ARL13B MEGF6 ARHGAP27 LARS1 RWDD2B REEP1 AP3D1 SAMD11 PRKDC ATAT1 SGCE RGS14 ZNF821 SH3BP1 RGS12 ADA TSG101 ASAH1 CELSR3 PER2 ZNF331 GALT TNFRSF11A FIG4 RHBDF2 ANKRD13B POLB ERCC6L2 CASZ1 SULT1A4 KDM5C PFKL PARP10 FYN LIG1 C1S BCL3 FBXL2 ATG16L2 MORN1 RAP1GAP2 INTS3 ALKBH3 RNF123 DDX47 NAA60 MICAL1 ALDOC RNF212 SAT2 COL4A1 ST3GAL4 ADD1 MZT2B DDB1 ARRB1 HDDC3 GNAI2 IPO4 NUDT14 GRAMD2A C4B TECPR1 KIFBP TUBB2A KANSL3 PCNX3 PSEN1 GEN1 TMPRSS3 OAZ1 ABCA3 DTX2 MYO9A EML1 ZNG1B TNKS SLC44A2 CEP41 THAP7 TBL3 TPP1 FBXO32 TECPR2 TINF2 SBF2 L3MBTL1 PIGN CARD14 THOC6 TMEM106C ARHGAP1 UBE2L3 MICALL2 PSD4 ALG1 SSR2 OGFOD3 C3 CTSF RPL28 GLMP TLE2 KIDINS220 HDAC6 GMPPA CEP68 WHRN SEZ6L2 WDR12 TSC2 PROM2 EPB41L3 POFUT3 DRC4 SLC4A2 MICAL2 RCCD1 PRKCD CAMSAP2 YDJC KATNB1 TM7SF2 ECSIT RAI14 SPTLC1 VCP RAP1GDS1 CATIP SNX21 MAP2K6 RGS3 UQCC1 ZNF521 PSMD1 POLR1A HAGH STUB1 RNASET2 MAN2C1 NFX1 TFIP11 MYH10 DNMT3A PLXNB1 KIAA0930 NDUFS2 CDK11A HLA-A RPL3 GLCCI1 CHID1 XRRA1 PRPSAP1 TLE5 NCSTN SCRN2 RNPEPL1 IRF9 DNASE1 NAMPT BSCL2 TNS4 GLB1L OGFOD2 FDPS C5orf34 STK25 TAFAZZIN PTPN18 WDR74 PLEKHA5 RPL13A LIN37 STRN4 GRAMD2B CHTF18 STK11IP POMT1 ADGRB2 OSCP1 DOLPP1 ZNF664 IARS1 TIRAP RAPGEF3 PPIL2 LARP1 ABL2 PARK7 RHOC MIB2 BBS7 CHRD EGLN2 ANAPC5 COMMD1 DDAH2 ACSF3 HPS1 IDUA SLC39A9 TMBIM1 MMP17 DPP9 FKBP11 TFDP2 ETFDH PALS1 CSRP1 SNX14 SMARCAL1 ZNF707 INO80 SLC5A6 NDRG1 SPINT2 ABHD16A DNAJC11 PRKRA ZFYVE28 ACTN4 SETD3 DCAF7 RGL2 TMEM94 SIDT2 BSDC1 OS9 PYCR2 CFAP119 CCDC9B C4A MAGIX EIF3F GTF2H1 QRICH1 SF3A1 GREB1L BICDL1 TUBG1 PKMYT1 CLASRP CEP164 P2RX4 MAPKBP1 AASDH ACSL3 ATP9B RPS6KA1 SYNGR2 PAK4 ATE1 HAPLN3 DPP7 TPCN2 MAST1 UBXN6 TCF4 CYP27B1 DEAF1 CTSA CD44 RAB11B LTO1 SNX8 PPFIBP2 RCHY1 MOV10 ZEB2 TDRKH OSBPL5 SLC27A3 SLCO3A1 TRIM2 SULT1A3 MYL6B RMND1 CD82 SPNS1 TMEM260 NDUFA10 PCGF3 BNIP2 COL16A1 COXFA4 SLC66A2 AMPD2 FCHO1 YIF1A SBF1 FGFR1 ENGASE PITPNM3 PHYKPL KAT6B NT5C3B ANKS3 PLEKHO1 TDG UBE2F TCF7L1 TKFC ATP7B NUP54 NAGPA POLD2 BRMS1L PARD6A WHR1 MYLK ERCC2 ZRANB3 TMC6 SP100 CHMP1A COXFA4L2 DNM2 NME3 DDX49 SACM1L LLGL2 MFSD8 MAPK12 ICOSLG DPH2 MFGE8 AKT1 ZNF446 TFR2 AP2A2 POLD4 PHF1 EIF2AK1 EXOC5 SPIRE1 ATP5MF HSF1 PRIMPOL MIA2 STXBP4 DNMT1 SUN2 TMEM175 SUPT5H RNF213 PGAP6 ALDH3A2 QKI ACTR6 TCEAL4 TECR ANXA3 MYO18A PPL RELCH MLH1 CLIP2 PITPNM1 RAB5IF WDR13 PLA2G4B INTS11 TMEM208 NUMBL ANKZF1 RBM23 EPN1 NEO1 VWA7 EHMT1 PRKD2 COMT PGM3 EEF2KMT MCM7 GAK PCNT GPAA1 JMJD8 MCC SH3TC1 DOCK4 MAGOHB OCEL1 LGALS9 CSNK1G1 SUPT4H1 ALAD KMT5C MST1 AKT3 ZNF211 SYNE1 MEST CPT1C TSEN54 PDCD10 TNFRSF25 DRG2 GRIPAP1 NINL SIRT6 DOCK6 PARP1 UQCRC1 UNC45A YIPF3 ESAM TEFM WBP1 ZEB1 KANK1 SIMC1 SETD2 LAS1L NOSIP IMMT NT5DC2 IL32 ITPKA RAB24 SEC14L1 MYRF SMARCB1 ARHGAP4 LARGE2 PHF8 ETFA CLPTM1L PLAT KDELR2 AK2 FOXRED1 PCSK6 INTS9 PRR14 SPPL3 PPP6R3 AAK1 DYNC2I2 PKD1 NEURL4 KRIT1 EVC NDRG2 SIPA1L1 CTC1 SLC37A4 TBCD MARK1 RABEP2 MRPL3 NCOR2 BPTF SRA1 APRT ARF1 PROS1 SEPTIN9 HTT SLC12A9 MPP1 LAMA5 COL6A1 PPP6R1 ZG16B TAOK1 MARK4 HOOK2 PTDSS2 STX4 ILKAP SKIC2 RIN1
Column: 41420_2026_3246_MOESM16_ESM.xlsx-NUP98_lncRNA_transcript-gene_id

Genes (583): AKT3 WHR1 ZNG1B SAMD11 TCF7L1 HTT ANXA3 NAA60 HDAC6 DRG2 ADA GANC AP2A2 TMC6 RWDD2B TMBIM6 DNMT1 PARP10 RHOT2 TUBB2A MUTYH PRIMPOL GATB ZEB1 CLIP2 MRPL3 SLC44A2 CEP68 RAB24 SEZ6L2 BSDC1 ABCC3 WDR13 LARP1 LAMA1 SMARCB1 ABCA3 CTC1 CYREN PFKL DDX5 TDG UBXN6 HEXA RGS3 PLEKHO1 FCHO1 SLC5A6 TRIM2 DNAJC11 CEP41 SPNS1 PRKRA SETD3 ADGRB2 RHOC TAOK1 YDJC TMEM259 KMT5C ERCC4 SIRT6 NUDT14 SERPING1 TIRAP TNKS ARHGAP4 ZRANB3 ANKRD13B GREB1L MFSD8 PEPD TLE5 HSF1 CHMP1A SF3A1 INTS3 NOC4L KANSL3 POLR1A GPS2 RAI14 PLA2G4B RNF213 TCEAL4 GAK NDUFS2 STK25 ZNF841 DNM2 ZFYVE28 CAMSAP2 WDR12 NOSIP RASSF5 KAT5 TJP2 SUPT4H1 RPL28 C1S MAGIX CLASRP POLB ZNF619 ALAD RNPEPL1 SNX21 UPK3B PRKCD ALDH3A2 CDON CSRP1 TMBIM1 ST3GAL4 ECSIT OSBPL5 PHF8 FBXL2 ZNF821 LTO1 TRAPPC11 PRKD2 ABHD16A NDRG1 POLD2 REEP1 YIPF3 ENGASE TSG101 TEFM GRAMD2B MYO18A NKIRAS2 TFR2 RNF212 DOLPP1 PER2 DDAH2 NDUFA9 NDUFB9 MORN1 GTF2H1 MICAL2 SUN2 COMMD1 TSEN54 RAB40B GLCCI1 NUP54 TMEM175 COXFA4L2 GPAA1 RCCD1 LAS1L DCAF7 HMBS SKIC2 AP3D1 TNFRSF25 EPB41L3 PSEN1 DEAF1 EVC ICOSLG HYOU1 YIF1A SLC66A2 ITPKA TM7SF2 OCEL1 ATE1 PCNT OSCP1 SUPT5H RAPGEF3 STRN4 PACS2 MAGOHB PPL WDR90 EGLN2 NT5C3B SEPTIN9 DPP7 TMEM260 KDELR2 PPP4C CTSF NTRK1 TPP1 NAMPT INO80 LIG1 EML1 CFAP119 ANKS3 ACSF3 IL32 NEO1 ABCA7 PSMB10 KRIT1 SMARCAL1 AP1G2 SEC14L1 KATNB1 RGS14 RPL3 L3MBTL1 MST1 RMND1 EIF3F WDR74 ZEB2 COL7A1 ATP9B DGKZ PPP6R3 MPP1 LAMA5 GAB2 SPTLC1 RAB34 SLCO3A1 PFDN5 GEN1 TMEM94 TSC2 FYN SRA1 MYLK ERCC2 SIRT2 IDUA ALDH6A1 TDRKH POMGNT1 CARD10 GYS1 PROM2 ZNF331 HPS1 MCC APRT GORASP1 TNFRSF11A KANK1 SBF2 BSCL2 ATG16L2 STK11IP COQ8B SMAD4 RNF123 WBP1 IARS1 TMPRSS3 TAFAZZIN FIG4 RHBDF2 PALS1 TFDP2 UBE2F FANCA CPT1C SAT2 ARHGAP1 MLH1 UNC45A SPPL3 POLD4 SPIRE1 KIDINS220 AAK1 PCSK6 SLC4A2 ETFDH PRPSAP1 PCGF3 PTDSS2 SPINT2 LLGL2 BNIP2 PARK7 BPTF PHB1 VPS37C ATAT1 KIAA0319L PSD4 COL6A1 EEF2KMT RGL2 DNMT3A MOV10 RBM23 DYNC2I2 ASAH1 AMPD2 OS9 WHRN TPD52 CELSR3 RELCH ADD1 SGCE PHF1 MEIS2 AK2 MAN1B1 IPO4 TBL3 CD82 CYP27B1 ANAPC5 EIF2AK1 TBC1D20 PPIL2 P2RX4 ALKBH3 ARL6IP6 BRMS1L DDX47 UBE2L3 THAP7 TNS4 HDDC3 XRRA1 PPM1K ARL13B PLXNB1 DPAGT1 RGS12 OAZ1 KIFBP ATP7B ARRB1 INTS11 TLE2 EPN1 DTX2 PITPNM3 MFGE8 SLC37A4 MAP2K6 DOCK6 PITPNM1 CCDC9B TBCD MYRF PHYKPL CDK11A ACSL3 SYNGR2 PKD1 SBF1 EPS8 MICAL1 AASDH MIF4GD SLC25A10 IRF9 DPP9 SACM1L C4A FGFR1 MACROH2A1 BANP TMEM208 CTSA PTPN18 TKFC ANKZF1 SIRT7 SNX14 IQGAP1 MYO9A EHMT1 SCRN2 ARF1 SULT1A3 PRKAG1 MYH10 NT5DC2 LZTR1 MAN2C1 ABL2 GLB1L MIA2 QRICH1 RPL13A TPCN2 ZNF446 GMPPA DENND5A RABEP2 SH3TC1 RFWD3 SIMC1 SSR2 NAGPA MZT2B TECPR2 CCDC183 SLC27A3 MCM7 ERCC6L2 HOOK2 MAST1 NFX1 KAT6B ETFA PAX8 MAN2B1 EXOC5 ARHGAP27 HAGH DPH2 INTS9 MKNK1 PAK4 RCHY1 NDRG2 ZNF664 LARGE2 SLC12A9 MMP17 BBS7 C4B CHRD PPP6R1 STUB1 TFIP11 QKI CEP164 SYNE1 UQCRC1 COXFA4 RPL17 ZNF211 NME3 ACTN4 PLEKHA5 GPS1 VWA7 SNX8 MARK1 KDM5C ACTG1 PPFIBP2 SRC CARD14 SETD2 NCOR2 NRP2 SIDT2 COL4A1 ATXN7 STX4 SP100 FKBP11 PDHB PRR14 SLC39A9 DDB1 MEGF6 SIPA1L1 PLPPR2 TCF4 DNASE1 OGFOD2 SULT1A4 JMJD4 TMEM106C COL16A1 ATP5MF RAP1GDS1 AKT1 RAP1GAP2 LARS1 MICALL2 PRKDC NEURL4 DDX49 CATIP ZNF707 ALG1 FOXRED1 YWHAZ RRM2B ACER3 DRC4 MAPKBP1 NINL RNASET2 GRIPAP1 NCSTN MTHFR PARD6A TINF2 ACTR6 DOCK4 GNAI2 MIB2 RAB5IF PGAP6 NONO HAPLN3 ILKAP COMT PDCD10 RAB11B PARP1 JMJD8 CASZ1 C3 CLPTM1L ALDOC GRAMD2A BCAP29 IQCH FDPS EIF3G POFUT3 FBXO32 PLAT MRPL49 CBS LPCAT2 PCNX3 TECPR1 ROBO3 ATP7A HLA-A MYL6B NDUFA10 BCL3 CSNK1G1 STAT5A GLMP VCP KIAA0930 ZG16B OGFOD3 TECR PGM3 SH3BP1 UQCC1 ESAM PROS1 DMPK TUBG1 NUMBL CD44 LGALS9 POMT1 MEST EMP3 HMG20B MAPK12 P3H4 KLHL3 RPL13 IMMT CIT NAGK LIN37 PLD2 STXBP4 THOC6 ZNF521 MARK4 C5orf34 RIN1 PYCR2 CHID1 PIGN CHTF18 BICDL1 PSMD1 RPS6KA1 PKMYT1 GALT
Column: 41420_2026_3246_MOESM16_ESM.xlsx-NUP98_lncRNA_transcript-gene_name

Genes (35): FAM185A C6orf52 KRT10 WDR38 CFAP73 MT1F PPP1R18 TMEM164 FAM167A GOLGA7B GAL3ST1 EPPK1 TCF7 H2AC6 STAG3 FGD3 CATSPERH LRRC20 CRYBG1 IFITM1 CD19 CCL28 CDH15 BEND3 PGRMC2 SGCA CD68 KRT17 NDUFA13 ITGAM COMT THSD8 DESI1 TIMP2 PEX10
Column: 41420_2026_3246_MOESM16_ESM.xlsx-NUP98_mRNA_gene-gene_id; 41420_2026_3246_MOESM16_ESM.xlsx-NUP98_mRNA_gene-gene_name

Genes (1699): MTX1 RPS6KB2 VPS28 NECAB3 RECQL5 CUEDC1 NPRL3 FXR2 PRKCSH YEATS4 CLN6 NDUFS2 SLC39A7 SCAP ANKS3 SLC38A6 POLR2G AHSA1 PRKAG2 NPM1 ANKZF1 MIOS MRPL53 GIGYF2 YBEY LRBA EVL IMPDH2 KLK1 BRF1 NDUFS1 EXOC3 TSC2 GPI LDHB UBE3C PANK4 PFDN6 EMC3 PLOD1 MARS1 HNRNPA2B1 COL12A1 COX6A1 TCF25 SPCS3 NAPA STRN4 EIF3K ZNF195 STIP1 FBXO2 EEF1A1 SEPTIN11 RUFY1 SHARPIN PFKL PRKD2 APH1A RPS17 CYFIP1 PRDX2 GMPR2 TMEM70 LTBR MDH1 ENO1 GLS PSMB6 CPSF1 STIM1 TFIP11 MED28 TRIM6 ATAD2B SMG5 BICD1 NCOA1 MYL6 TPI1 SLC2A3 PRCP IKBKG VPS29 NUP214 RPL9 SRRT PSMC2 G3BP1 NT5DC2 TNPO2 MTA1 YIF1A RCCD1 MRPL17 ERCC6L2 YIPF2 ST13 ASH1L NOB1 RPL8 SPATA7 RTN3 KDM1A SLC41A3 SLC25A3 NUDT22 SETD4 COXFA4L2 PRSS56 CEP104 HEXB GADD45A CAND1 NDUFB8 ELAC2 ARID3A CLPTM1L STARD4 AGRN RAF1 CHN1 S100A6 USP8 FDPS SLC11A2 FLNA HSPB1 ATMIN XPNPEP1 APEX1 SUMO3 ABR RABL6 FASTK OSBPL1A HEATR3 LRRC37A SIRT6 COTL1 SEC23A DCTN2 PSME2 KLF4 NARF SLC25A11 WIPI1 CAV1 PIGT PNPLA2 PHACTR2 NELFE REPIN1 NFYC SERPING1 DNAJB5 PRKAR1A OFD1 POLR2A GUK1 MTO1 CPNE1 ITPR1 TACC3 ADD1 PCM1 SMARCD2 RNASEH2A CDK2AP2 STX7 TK2 RFC5 CYBA PRMT7 MRNIP ZNF740 RPL14 KDM3B TRIO SFXN4 ECHDC2 ZFYVE21 LETM1 CSDE1 WBP2 AP3B1 SRI KRIT1 RPS12 RPL13A TNPO1 GNPTG MADD PET100 WDR73 ANKFY1 RPS11 ADAM15 TXNDC5 CNOT11 SUPT4H1 HBA1 GPRC5C NFKBIA PTBP1 PSMA1 OSGEP FUS MACROD1 TEX261 MRI1 PRELID1 ELP2 SUSD1 CREBZF EGLN2 TAF2 POLR2I TRAPPC13 THOC1 MLX PAN2 FIG4 ARPC1B PARP1 LGALS1 CMIP CDC123 RAD21 OAZ1 SF3B3 VDAC1 FASN MCM2 NRBP2 GOLGA2 COMMD3 TMEM243 GNPNAT1 MDH2 CLK4 NPTX1 TSEN54 CDC34 AMFR VPS25 CRIP2 IQCH BRAF SREK1IP1 IRAK4 ENDOV ROGDI C5orf34 EPAS1 NFATC2IP RABL2A SLCO3A1 IDH3B COPA NAA10 TPM4 CKB DAP CCAR2 PABPC4 DNAJA2 CFL1 IRF9 NFAT5 CCDC12 DAZAP2 MEIS1 PPP5C HECTD1 PSMD12 DLG5 AP2M1 PVR ESYT3 CPT1C G3BP2 NOM1 NMT1 CPNE2 MCF2L DRAP1 GOT2 RBCK1 RIPK1 PRMT2 UBFD1 EXOSC8 ARMC9 NUCB1 EIF3F DENND5A SEC31B AARS1 ATXN10 RPUSD3 NOP53 USP15 PNKP PAFAH1B1 HAUS5 CC2D1B PSMC5 SPACA6 RNF126 TUBA1A ACIN1 SNRPD3 SYT12 ACAP3 COPS7B HSPA5 HNRNPL CCHCR1 SMN1 LZTS2 TYMP FIBP MAPK15 ASS1 TCHP DDX49 RPS28 COMMD2 CDK4 GBF1 CUTA MLKL YIPF3 EXOSC3 THAP7 TCEAL4 RAB11B DAZAP1 MAD2L1 MRPS27 PPP4R1 ZFC3H1 DHCR7 NEDD4L RGL2 TMEM106C RBBP8 DAGLB PPP2CB CERCAM NAXE EHBP1L1 SIGIRR SGSM3 EIF2B2 WDR18 GFUS EXTL3 METTL26 PEAK1 PTPN23 MZT2A ADCY3 ALG3 NAP1L4 RPLP0 EMP2 NARS2 RFXANK PUM1 NFX1 SPPL3 RHOQ FIP1L1 TMEM94 TMX1 BBS1 PPFIBP1 SLC25A45 NBEAL2 GAA UBE2F ZFYVE27 DEPDC1B AJUBA SLC7A5 CNPY2 GGA1 CALM3 DDX52 ECI1 SGF29 NEK9 DDX5 BSG MAP4K3 CDCA7L ACSF2 RANBP1 CANX EIF4G1 SSBP4 MFSD6 LSM7 BTBD6 METTL17 VPS52 AKR1B1 FXR1 HMGCR PSMB9 TTC4 CCDC88C CCDC180 SPEN NDUFA9 SMARCB1 ATF7 LGALS3BP P2RX5 MSTO1 FBXO38 NPHP1 CABIN1 SNX17 SH3GLB2 DBI GPX4 E2F6 ACSL3 UBE2I CRELD1 TTC17 MPV17 MTFMT PFKFB2 GNPTAB ERMP1 STRIP1 FDFT1 BEGAIN SARNP H2AZ1 MCM3AP EDC3 NCOR1 HDAC3 HACD3 CDK18 UBE2O KMT2A MBD3 SYPL1 POLG ENKD1 RAB17 FANCA ACO2 TMBIM1 EPOR ATP1A1 PRR13 HLA-B RNF167 SH3D19 TCF12 TK1 CDK5RAP2 DIXDC1 TUBGCP2 PI4KB CHD8 RUVBL2 PSME1 C1orf159 IFNGR1 ZNF692 BBC3 TRABD CTNNB1 SYNE1 PKDCC ATP6AP1 FANCL GSTK1 EEF1D TMED10 AAK1 NHP2 IQGAP1 AP1AR PRMT5 COBLL1 CD151 LAMA1 KLHL18 SEPTIN9 WDR6 RPS5 PRPF31 ACTR8 CEP250 GSE1 DHPS SATB2 FBXL8 SSR2 INO80C CUL4B PI4KA CCM2 C1S UXS1 COL4A2 MST1R MACROH2A1 INTS3 OASL POMGNT1 UBA6 HSF4 HR BORCS8 SDHA CDK5RAP3 PKP2 SEC14L1 TMEM259 LCMT1 ITGAV SNRNP200 CAD STXBP2 NDUFS3 SP100 NAMPT VCPKMT BPTF TMEM131 STAT5B WDR27 TMEM234 RBMS3 SLC4A2 TNRC6A RPL18 SHMT2 GTF2IRD2 CHMP7 ZFYVE19 PPFIA1 UQCC1 AP3D1 SF3A2 DPP9 KIFBP NME1 GREB1L POLR1C AP1M1 EIF3G NT5C3B APPL1 CHD1 SLX1B PPP6R3 GDI1 BRCA1 SEMA3B SMIM30 PSG4 MICALL2 ACTN1 TMEM147 TUBG1 FKBP2 GEMIN2 TAF11 CFAP20 USP22 BMP1 EIF2B4 LPIN1 SNX1 NDUFA2 TIRAP STT3A NOL3 KDM2B TAX1BP1 VARS1 GUSB NEK1 BLTP2 RHOBTB3 CTSB CAPG RNFT1 SHMT1 RTN2 TKT CBX2 UBXN1 RPL28 RNH1 PRPSAP1 WDTC1 MICAL1 SCARB2 NDUFS7 RMDN3 LMNA EML4 INO80 PSMD8 GGA3 PBRM1 CCNT2 MTG1 ZNF654 CIRSR NSD2 SCARB1 WDR19 SVIL ANKH ALDH7A1 CLOCK CSNK1G1 RIC8A ANAPC5 EIF3E DHTKD1 KANSL1 CALD1 UROD NAGK HADH DKC1 STX4 HAGHL VPS11 MAP2K2 PDLIM7 LLGL2 SPAST NDUFB9 TRIM2 GLI1 MAN1B1 ACAT1 KDELR1 BCAP31 ZNF143 CAPN3 MUS81 SELENBP1 STK25 OAS1 P3H4 CCNH CORO7 H3-3B ALDH3A2 AGAP3 RGS12 MRPL38 EXT2 FBXO17 FAM50A NUP160 MYH9 RGL3 GSK3B PLK1 HMBS NUP42 HEY1 SMARCE1 CD46 MFN2 RAB7A PHF8 KIF20A TSPAN31 GRK2 TRAF3IP2 KRT18 INPPL1 EXOC5 ANKRD13D RERG BIRC6 FOXRED2 VBP1 TUBA1B COG2 ACADVL NFE2L2 ZC3H7A EPB41 SGTA PTTG1 ATAD2 RAP1GAP HTRA2 EMP3 SMAD5 MTFR1 SMARCD1 NAPRT RHOT2 HES1 NT5C SIRAL1 PICK1 IMP4 MGST3 STX3 NVL MKNK1 SRRM1 COMT DDB2 CENPK RBM22 CSRP1 STXBP5 OSBPL5 MBOAT7 TTC23 FAM133B NAV2 HDLBP EFR3A MOB2 DNAJC22 MELTF ATP6V1D GLT8D2 DNM2 TFRC HAX1 STX8 ERCC2 NSD1 RPL36 PSMC4 UBL5 DYNC1H1 ERCC5 LIMA1 EDEM1 REEP6 WARS1 TMEM107 TTLL3 AHI1 ATP8B3 KRT7 NOMO3 JPT2 TRIP10 COX4I1 SCAMP4 CLN3 HGS SPTAN1 RPSA ATAD3A ALMS1 DHX38 NDEL1 EMD DPAGT1 TBC1D20 MLST8 ACTR10 SEC13 VCP AGO2 ZNF169 RPL38 CIB1 ATN1 NUCB2 TPD52L2 ATP5ME GATB CD9 EIF2A COASY DUS1L KRI1 COPS6 POLR2E CD44 GATA2 SLC38A7 ETFA HELB FANCG ESS2 PPP1R13B TMA7 AOPEP MLF2 PTGR1 NEBL UQCRC2 LMAN2 MSN NDUFV1 NDUFA10 ZFAND2A SEL1L3 IMPDH1 GSDMD PMP22 MBD6 MYO5A PPIL2 KRT17 MDGA1 BRWD1 BUD31 HACL2 PHB2 DCAF8 STXBP3 BAP1 DARS1 MED17 CD63 HSD17B4 SGSH CXXC1 PMPCB NDUFB5 MVB12A PIN1 SGCE MKS1 PHB1 PPIB NUP54 GRIPAP1 MIF4GD HAUS1 TSPAN17 MALT1 HSBP1L1 SIRT2 LTBP3 NDUFB10 FBLN1 CAPN1 TRAPPC1 TRIM41 LRRC37A2 ATXN7 CCDC57 ELL2 RALGDS CUL2 TNS2 CHMP2A ETFB HLA-C RBBP4 MAP3K3 TMEM123 DCXR SIGMAR1 HARS1 ZGRF1 DNMT1 NUP85 NUP88 RPL10 MYH10 EML2 ACD RNF213 CALCOCO2 ZDHHC4 GPS1 DNM1L EEF1G PLOD3 TRAP1 THYN1 ATXN2L C3orf62 RPL7L1 MAP4K5 MRPS24 PSME3 AURKB STARD7 DENND3 PAFAH1B3 TUBB6 SOS1 NOSIP MTHFD2 FECH NR2C2AP NONO EFEMP2 WBP1 ATM RIOK1 ENTPD2 KCTD9 LDHA PCNX4 PSAP CACUL1 YBX3 PDCD2L TERF2 ARMC8 APEH CC2D1A NPC1 EPS8L2 MIEN1 ANAPC13 PNPLA6 CLSTN3 NME3 PHYKPL FMNL1 ZNG1B L1CAM POLE4 TTC1 ACTN4 MAD2L2 RPL13 L3HYPDH TMEM135 PRKACA TOMM22 QDPR TPP2 USF1 R3HDM2 MDN1 PFDN5 TBC1D9B GPAT4 LNPK DNASE2 PIGS TMA16 ERGIC3 ATG4B NUSAP1 AARSD1 ALDH9A1 USP34 ATP6V0B MPDU1 NARS1 TMEM214 RAB26 SLC16A3 CGA COG4 ARF5 RNASET2 ARIH2 AP3S2 CCT7 DRG2 G6PC3 GPAA1 UBE2M FNDC3B FARP2 TFDP2 TACC2 DENR EMC4 ECT2 PKM ENO3 CDK6 AFG3L2 SLC30A5 MAGI1 HDAC7 SLC2A1 DPF2 GINS1 POLD2 PDHB XRCC6 MICU1 SPG7 STAT1 FURIN IGFBP3 DNAJC7 SEPSECS YJU2B TLE5 WDR45B GFM2 KRT8 IL32 ATRAID AAMP ARL16 COL1A1 PPP1R35 TUBB2A ENOSF1 DBN1 AFF4 VMP1 CKAP5 ZNG1A C19orf33 TRAPPC12 LAMA5 DIAPH1 MYO1E UBXN6 TUFM RPL21 HNRNPH1 NGDN C8orf33 IFRD2 ATPAF2 ADAR CHKB SUN1 SNW1 PWWP3A HLA-A BCR AMPD2 KCNAB3 ISYNA1 CAT TOM1L2 PAIP2 MRPS11 COP1 CHD4 PCOLCE2 DDX11 MKNK2 DENND4B P4HB CCT2 EMG1 PSMC1 HGH1 TAFAZZIN ASAH1 ZNF136 DSP PSMD13 TAF12 OSBPL2 SLC35A5 APP ATP6V1C1 SLC25A29 GAPDH KIF22 TMEM59L TPM3 TRAPPC4 SPATA20 MDM2 HNRNPA1 C1R AUP1 EIF3C TRMU DDX39A MAN2C1 SIDT2 NOL10 PRSS21 TBCD CNOT12 MBD1 PLD2 DDA1 IFT122 RRM2 TRIM28 NELFCD MBTPS1 PLPP2 ARPC2 OS9 ABCA2 E2F4 TLE2 ELOVL6 KIFC2 SNF8 INO80E CLASRP ANKRD13A SIKE1 NUP188 FHOD1 BCL3 ZFTRAF1 MDC1 RAB8A ITGA3 ATXN2 CS SACM1L ZDHHC11 MICOS13 CAPZA2 CHPF NDRG1 ATAD3B USP5 FBXW5 ADPGK LDLR HMG20B TIMM50 CHCHD2 RFT1 IFT43 IDH1 MTHFD1 FSCN1 MOV10 EMC9 UBTF AREL1 SF3A1 FKBP3 NPHP4 KAT2A CBLB HBS1L RPL18A MAK16 SEC31A CERT1 DNAJC17 GOLM1 OXA1L TBK1 ANP32A DESI1 TRMT112 CLPP TNS1 RAB4B NPR1 SSR4 NCAPD3 LOXL2 ATP5PD ZNF331 CIRBP CLU RPL27 PRPF40B GNS EZH1 DTYMK TBC1D15 MTERF4 SGSM2 MED13L ZNF251 VMA12 ANAPC1 PLCG1 AAR2 EIF3L PARP12 IMPA2 NR2C1 STK10 ST3GAL3 GPS2 RBL2 TBC1D8 ELOC SART1 LTN1 EIF4A1 NUDT21 LIG3 TAF1C SELENOM TARS1 USP30 GGH CRELD2 SF3B1 MRPL2 MUTYH FLNB SETD5 PGGHG SRP68 DGCR8 SLC22A5 CDK7 DDX23 STXBP4 GRAMD1A PRIMPOL NDUFA13 MLXIP RAD52 RBM6 SLC25A1 DCBLD2 KMT2C SERF2 YKT6 MYL6B ERGIC1 RBFA ELMOD2 GRB2 WDR59 IARS1 NCK1 ASCC3 IST1 PTMA PRIM2 ANKRD11 RNASEK FANCE EEF2 MYO15B MCRIP2 EPHB4 RPS19BP1 UPF1 GNAS SARS2 THBS3 ALG5 ERCC8 PHGDH NSMF CEMIP2 MYO9B LOC124900467 EMC8 MTCH1 SMARCD3 AAAS EXOSC2 ANKLE2 PRPF8 NSMAF LARS1 NMRAL1 PRKCA ANO7 AATF RASSF5 PCCB PSMB4 SLC3A2 MED15 HOOK2 EMP1 PLXNB2 LAMB2 DGKA RPS27A AQP3 ABCC2 MED6 GNAI2 STAT3 TUBB4B MGAT4B TMED4 TMPRSS3 QTRT1 EEF2KMT CD81 WDR46 LSM4 CHMP2B OPA1 RFNG PLOD2 ARHGDIA KLHL35 RPL24 NR1H3 GAK FADS2 ERAL1 RNF212 RAD18 NADSYN1 GNB5 PCSK7 GFPT2 CCZ1 MAPK8IP3 GLMP NAT9 BBS4 FAM216A HNRNPUL1 PTPN18 GYS1 ECEL1 ARHGEF1 STAMBP NDUFAF3 SPHK1 MRPS34 L3MBTL2 B4GALNT4 PCLAF CEP170B CHRD ALDOC CLCN7 KLHDC2 SEPTIN5 RAB40B PALS1 CTPS1 ERBIN DDX41 RALY MAU2 RGS3 SPAG4 ARRB2 CDK10 PPP1CA FAM234A SCFD1 IGF2BP3 HEXA TPM2 TNFAIP3 FKBP9 KAT6A MIF VEGFA IFIH1 ALKBH3 PDIA3 EPG5 VPS53 SULT1A3 G6PD RPTOR EIF3I PEPD C11orf58 RPL35 EIF3D AP2S1 AP2A2 TPP1 HTT SGK1 EIF5 MAN2B1 RPL6 TXNRD2 TRAIP ABHD17A CSNK2B SFI1 RACK1 PITX1 KDSR CTSA PDCD11 HLA-E SMTN LONP1 XPO6 MCM10 TMEM62 LARP1 AKT1 WDR74 ZBTB35 GNA11 ATP5MF ABCB8 ATP13A3 KIDINS220 RPLP1 ARHGEF28 IKBKB ZFAT PFKM TMEM161A MAPK12 USF2 PLCG2 DNAJC4 U2AF2 HSF1 MATCAP1 SCAI NME2 MCM7 ATOSA NOMO2 MRM3 RPS19 OPHN1 GLB1 SDF4 FAS ATP13A1 SAP30BP ERI2 PLXND1 CTSD LTBP4 LNPEP ADA NAA40 KAT5 FLII IPO4 CTSL C1QTNF6 CLTC TALDO1 CHMP1A FARP1 THOP1 RPL4 DDB1 HES4 DOCK5 SRRM2 AKAP13 DGAT1 MAP2K7 ABCB6 DCTN4 IGF1R ABLIM1 VPS33B PLEKHJ1 ADSS1 YEATS2 POLR3C MAPK7 PARK7 EIF2D RUSF1 SLC35B1 NSFL1C CYC1 DCAF7 CCDC47 MRPS33 SREBF1 MYO19 DICER1 SLC38A9 AKAP8L CEP164 NEU1 WIPI2 LGMN TTC5 C2CD3 GLE1 EXOC7 USP36 NOL9 QARS1 BOLA2B MAGOHB NUP155 CISH SPTY2D1 TIMCC BTF3 GLYR1 RNF10 TUBE1 PSMD4 UBP1 NIN ZBTB11 RPL19 UNC45A POLR3E ATF6B SBF2 MRPL4 PYCR2 GK5 ACTG1 PSMA2 ALDOA UVRAG CALR MORN1 RAB24 COQ10A HMGCL HINFP PRR14 TINF2 STRADA ECH1 NHLRC2 NBR1 GAPVD1 APTX MAP2K4 PILRB SH2D6 NDUFS8 THOC5 PTPN12 L3MBTL1 GPBP1 MRPL49 SEC61A1 PSMD11 POP5 MEIS2 RCC1 MYOF RPS27 HLA-DMA MAP7D1 DBP RPL3 PDHA1 KIF2A YARS1 PRSS53 RPS2 DEF8 SUPT16H INTS11 MGST1 CZIB ALG11 OTUB1 FBXL6 PIMREG ABHD3 LIN37 PGD PTPRK ERBB3 TMEM134 HERC2 CSK PPP1R10 CBS NABP2 TWF2 BHLHE40 TMEM63B NME4 DYRK4 DRC3 HDDC3 NTRK1 PRKAA1 ATE1 PLA2G6 TPCN1 MACF1 ATP2A3 SPG11 RPS10 RELT LIG1 MRPL52 IFI30 ASF1A TAF1D CLK3 PCBP2 ACY1 RBMS1 SNRPG GPATCH4 DNAAF4 SMOC1 CACNB3 EIF4A2 ST6GAL1 RPL27A SLC27A3 NPRL2 TSPYL2 PMM1 HFE BRD8 WDFY1 ABCC3 PLPBP RPN1 TIMM44 MIA2 ANTXR1 DPP7 CDC37 FLOT1 DMD NUP107 EIF2B5 ZFP62 PML OBSL1 NOP2 SAP30L RAB2A JMJD6 MLH1 MRPS18B ILKAP TOX4 UTP20 RPS14 RWDD2B CLDND1 WDR12 CAPZB SLC29A1 RIPOR1 DNAJC21 CWC27 PPIA DALRD3 BTN3A1 PCNT ARL6IP6 LRRC45 NFKB2 MPI SMAD4 PIH1D1 PEX5 CCDC77 SLC12A9 DPM2 C2CD5 RAC1 GSDMB RHPN1 MRPL43 LRCH4 PPP6R1 DNAJB2 RPLP2 EGFLAM RAD50 CTSZ CSTPP1 ZNF408 PAX6 ILF3 TPD52 FAM168A GRHPR PPM1G LAMB1 SMARCA4 GSTZ1 CLTCL1 CUL9 FAM3A SEH1L NOC2L HYOU1
Column: 41420_2026_3246_MOESM16_ESM.xlsx-NUP160_lncRNA_transcript-gene_id

Paper: PMC13631367 (part 1 of 2)
